Paper: PMC9886283 (part 62 of 238)
Gene lists read by software from the paper's tables and supplementary files (Rummagene). Names were converted to human gene symbols, whatever the organism studied; row order is not kept.

Column: Table1.XLSX-target_module_up_symbol-Unnamed_237
Caption: Click here for additional data file
Genes (2316): AARS1 ABCC5 ABCF2 ABHD4 ABHD5 ABHD6 ACAA1 ACAT1 ACAT2 ACBD3 ACLY ACOT11 ACP3 ACSL1 ACSS3 ACTL6B ACTN3 ACTN4 ACTR1A ACTR8 ACVR2A ACYP2 ADAM11 ADAMTS1 ADAMTS6 ADAMTSL4 ADAT1 ADCK2 ADCY3 ADGRB1 ADGRB3 ADGRE5 ADGRL4 ADO ADRB1 ADRB2 ADSS2 AFF4 AFG3L2 AGBL2 AGFG2 AGL AGO4 AGPAT2 AGPAT4 AGR2 AGRN AHI1 AHSA1 AIF1 AIMP2 AJAP1 AK1 AK2 AK4 AK5 AKAP12 AKAP13 AKAP17A AKAP6 AKAP8L AKIRIN1 AKR1A1 AKR1C2 AKR7A2 AKT1 ALCAM ALDH1L1 ALDH2 ALDH3A1 ALDH9A1 ALDOC AMDHD2 AMPD3 AMT ANAPC5 ANGPTL2 ANGPTL4 ANKH ANKLE2 ANKRA2 ANKRD11 ANKRD2 ANKRD28 ANKRD36 ANKRD46 ANKRD6 ANKZF1 ANO10 ANO2 ANP32B ANXA10 ANXA11 ANXA6 ANXA7 AP1B1 AP2S1 AP3B2 AP3D1 AP3M2 AP5Z1 APBA2 APBB3 APOBEC3C APOBR APOE APRT AQP7 AQR AR ARAF ARAP1 ARF5 ARFGAP3 ARFIP1 ARHGAP1 ARHGAP10 ARHGAP19 ARHGAP22 ARHGAP24 ARHGAP33 ARHGEF2 ARHGEF4 ARHGEF40 ARHGEF6 ARID3B ARID4B ARID5B ARIH2 ARL14 ARL15 ARL2BP ARL6IP1 ARL6IP5 ARMC9 ARMCX1 ARMCX4 ARMCX5 ARMCX6 ARMH3 ARSB ARVCF ASAH1 ASAP1 ASAP2 ASB7 ASB8 ASGR1 ASIC3 ASNS ASPM ASTN1 ATAT1 ATG101 ATG5 ATG9A ATOX1 ATP11B ATP13A3 ATP1A2 ATP1B3 ATP5IF1 ATP5MC1 ATP5MG ATP5PB ATP5PO ATP6V0B ATP6V0D1 ATP6V0E1 ATP6V0E2 ATP6V1B2 ATP6V1E1 ATP6V1G1 ATR AUNIP AURKB AUTS2 AXIN1 B3GAT1 B3GAT3 B4GALT4 BACE2 BACH1 BAG1 BAG2 BAZ1A BBS10 BBS9 BCAR3 BCL11A BCL2L11 BCL7B BCL7C BCOR BDH1 BDNF BECN1 BEGAIN BEND5 BEST1 BIRC5 BLCAP BLK BLMH BLNK BLTP2 BLVRA BLVRB BMAL2 BMI1 BMP1 BMP2 BMP4 BMPR1A BMS1 BNC1 BNIP3 BRAF BRCA1 BRD2 BRD7 BRD8 BST1 BST2 BTBD1 BTBD8 BTD BTG2 BTN2A1 BUB1 BYSL BZW1 C10orf95 C11orf68 C19orf53 C1QBP C1QTNF1 C1orf159 C21orf91 C2CD2 C2orf72 C5 C5AR1 C8orf33 C9orf40 CA4 CA6 CA8 CAB39 CAB39L CACNA1C CACNA2D3 CACNB4 CACNG2 CADM3 CALM3 CALY CAMK1G CAMK2B CAPN11 CAPZA2 CARD14 CARHSP1 CARM1 CARS1 CASC3 CASK CASP10 CASP2 CASP7 CASP9 CBFA2T2 CBL CBR1 CBR3 CBS CBX3 CBX7 CC2D1A CCDC102B CCDC121 CCDC134 CCDC15 CCDC177 CCDC186 CCDC22 CCDC68 CCDC85B CCDC88C CCDC92 CCL2 CCL8 CCN5 CCNA1 CCNA2 CCNB1 CCNB1IP1 CCND1 CCND3 CCNF CCNG2 CCP110 CCR4 CCT3 CCT6A CCT7 CCT8 CD151 CD28 CD320 CD59 CD74 CDADC1 CDC123 CDC25A CDC25B CDC25C CDC37L1 CDC6 CDC7 CDC73 CDCA4 CDCA8 CDH15 CDH8 CDIP1 CDK1 CDK11A CDK13 CDK14 CDK16 CDK19 CDK5R1 CDK5RAP3 CDK7 CDKL2 CDKN2C CDKN3 CEBPA CEBPG CEBPZ CENPB CENPE CENPF CENPM CENPO CEP104 CEP112 CEP131 CEP170 CEP170B CEP250 CERK CERS2 CES1 CETN2 CFAP410 CFAP69 CFB CFH CFLAR CGREF1 CGRRF1 CHAC1 CHD5 CHEK1 CHEK2 CHERP CHIC2 CHKA CHMP6 CHMP7 CHN1 CHORDC1 CHP1 CHP2 CHPT1 CHRNA10 CHST15 CHSY1 CIAO3 CIC CILK1 CIRBP CISD1 CKAP5 CKS1B CLCC1 CLCN2 CLCN7 CLK3 CLPP CLSTN1 CLUH CMAS CMTM6 CMTR1 CNNM1 CNNM4 CNOT1 CNOT4 CNPY3 CNTNAP2 COA1 COA4 COA7 COBL COIL COL17A1 COL1A1 COL7A1 COLQ COMMD4 COMMD9 COMP COMT COPB1 COPB2 COPS7A COQ10B COQ2 COQ8A COX15 COX7A2 CPA3 CPLANE1 CPLX2 CPNE1 CPNE6 CPSF7 CPVL CRB1 CREBBP CREBL2 CRELD2 CRHR1 CRIP1 CROT CRTAP CRY2 CRYZ CRYZL1 CS CSDC2 CSE1L CSF2RB CSGALNACT1 CSGALNACT2 CSNK1E CSNK1G1 CSNK2A1 CSNK2A2 CSPP1 CSRNP2 CST6 CSTPP1 CTC1 CTCF CTDSP1 CTNNA2 CTNNAL1 CTNS CTPS1 CTR9 CTSB CUEDC1 CUEDC2 CUL4B CUL7 CUTC CUX2 CXCL10 CXCL12 CXCL9 CXCR3 CXCR4 CYB5R1 CYB5R2 CYP2D6 CYP3A4 CYP4F11 CYP7A1 CYRIA CYTH1 CYTH2 CYTH3 CYTIP DAB2 DAG1 DAPP1 DARS1 DAZAP2 DBF4 DCAF1 DCK DCLK2 DCLRE1C DCN DCTPP1 DCUN1D2 DCUN1D4 DCX DCXR DDB2 DDIT4 DDO DDRGK1 DDT DDX10 DDX41 DDX46 DDX5 DECR1 DECR2 DELE1 DENND4A DENND4C DENR DEPP1 DESI1 DESI2 DFFA DFFB DGKA DGKI DHCR24 DHDDS DHODH DHX15 DIAPH2 DIMT1 DIO1 DIP2A DIPK2B DIRAS2 DIS3 DKK1 DLD DLG2 DLG3 DLG5 DLGAP5 DLK1 DLK2 DLX5 DMAC2 DMAC2L DMD DMTF1 DMXL1 DNAAF1 DNAAF5 DNAI7 DNAJA1 DNAJB1 DNAJB2 DNAJB9 DNAJC12 DNAJC17 DNAJC28 DNM2 DNMT3B DOCK3 DOCK5 DOCK9 DOK5 DOLK DPAGT1 DPEP1 DPF1 DPYSL3 DR1 DRC4 DRC9 DRICH1 DSC1 DSCC1 DTL DTX3 DUSP6 DYNLRB1 DYRK3 E2F1 EBAG9 EBNA1BP2 EBP ECD ECHDC1 ECHDC2 ECHS1 EDEM1 EDF1 EED EFHD2 EFNB1 EFS EGF EGR1 EHD1 EHD3 EIF2B1 EIF2B3 EIF2S2 EIF3F EIF3I EIF5B ELAVL3 ELK1 ELK3 ELK4 ELL ELOVL5 ELP4 EMC8 EML3 EMSY ENDOD1 ENGASE ENOSF1 ENSA ENTPD3 ENTPD7 EPB41L2 EPB41L4A EPHA5 EPHB1 EPN2 EPS15L1 ERAP2 ERBB3 ERBB4 ERCC6L ERG ERGIC2 ERGIC3 ERH ERICH1 ERLIN1 ERN1 ERO1A ERP29 ERP44 ESD ESRP2 ETF1 ETHE1 ETNK1 ETS1 ETV3 EVL EXO1 EXOC3 EXOC5 EXOSC8 EXPH5 EXT2 EXTL3 EZH1 F12 FAAP100 FADD FADS1 FADS2 FADS3 FAM131B FAM13B FAM174B FAM20B FAM216A FAM222B FAM50A FAM53B FANCE FARP1 FAS FASTKD1 FASTKD4 FAT2 FAU FBL FBXL12 FBXL18 FBXL4 FBXO11 FBXO5 FBXO7 FBXW2 FCGR2A FCGR3B FDFT1 FEN1 FERMT2 FEZ2 FFAR3 FGD2 FGD6 FGF1 FGF12 FHOD1 FILIP1L FIS1 FKBP11 FKBP2 FKBP3 FKRP FLAD1 FLRT2 FLT1 FLT4 FMO2 FNBP1L FOS FOSB FOXA1 FOXC1 FOXC2 FOXF1 FOXJ2 FOXJ3 FOXO3 FPGS FPR3 FRAT1 FRS2 FSD1 FUT1 FUT3 FZD2 FZD4 FZD5 FZD7 GAB1 GABARAPL1 GABPB1 GABRA1 GABRE GABRG2 GADD45A GADD45B GAGE1 GALNT10 GALNT2 GALNT3 GAPVD1 GAREM1 GARRE1 GART GAS6 GATA3 GATAD2A GATD3 GBE1 GCK GCLM GDAP1 GDAP2 GDF10 GDI2 GDPD5 GFAP GFER GFOD1 GFPT1 GGA2 GGCX GGH GGNBP2 GID4 GINS1 GINS2 GINS3 GIPC1 GJA5 GLG1 GLI2 GLRX GLRX2 GLS GLT8D2 GLUD2 GLUL GMCL1 GMEB1 GMFB GNA11 GNA15 GNAI2 GNAZ GNB5 GNG12 GNG13 GNG5 GNG7 GOLGA1 GOLGA2 GOLGA5 GOLGB1 GOLPH3L GOLT1B GORASP2 GPC1 GPD1 GPD2 GPER1 GPKOW GPLD1 GPNMB GPR107 GPR132 GPR137 GPR137B GPR153 GPR161 GPR37L1 GPR4 GPR63 GPR65 GPRASP3 GPX3 GRAMD1B GRB10 GRB2 GRIK4 GRIN1 GRM3 GRM5 GRN GSDMB GSN GSS GSTK1 GSTM5 GTF2E1 GTF2H5 GTPBP1 GTPBP2 GTPBP8 GUK1 GYPC H2AC13 H2AC6 H2BC11 H2BC21 HAAO HACD2 HADHB HBB HCFC1R1 HCFC2 HDAC2 HDAC6 HDDC2 HEATR3 HEBP1 HELLS HERC6 HERPUD1 HES1 HEXA HEXB HIGD1B HIGD2A HIPK3 HLA-DMA HLA-DRA HLA-E HLTF HMGCS1 HMGN5 HMGXB4 HMMR HMOX1 HNRNPD HNRNPF HNRNPH1 HNRNPM HOXA10 HOXA11 HOXA3 HOXC10 HOXC5 HOXC6 HOXC8 HP HPCA HPCAL4 HPGDS HPR HPRT1 HPS1 HPSE2 HRH3 HRK HS2ST1 HS3ST3A1 HS6ST1 HSBP1 HSD17B10 HSD17B11 HSD17B12 HSD17B2 HSD17B6 HSPA13 HSPA14 HSPA6 HSPB3 HSPB6 HSPD1 HSPE1 HTR1E HTRA2 HYAL1 HYOU1 ICAM3 ICAM4 ICAM5 ICMT ICOSLG ID2 IDE IDH3A IDUA IER3 IFI35 IFIH1 IFIT1 IFNGR2 IFRD1 IFT46 IFT88 IGBP1 IGF2BP2 IGF2R IGFBP3 IGFBP4 IGSF1 IGSF6 IKBKB IKBKE IKZF1 IL10RA IL11RA IL13RA1 IL15RA IL1B IL20RA IL2RB IL36R IL3RA IL4R IMPDH1 INF2 ING4 INKA2 INPP1 INPP5A INSIG1 INSR INTS14 INTS15 INTS3 IPO5 IQCE IQSEC2 IQSEC3 IRF1 IRF9 IRX5 ISYNA1 ITGA1 ITGA10 ITGA5 ITGA7 ITGB3 ITGB5 ITGBL1 ITPKA ITPR2 ITPR3 ITSN2 IVNS1ABP JADE2 JCAD JHY JMJD4 JPT1 KALRN KANSL1L KANSL2 KAT2B KAT7 KATNB1 KATNIP KCNA5 KCND1 KCNIP2 KCNJ10 KCNJ16 KCNJ2 KCNJ6 KCNK1 KCNK10 KCNMB1 KCNMB2 KCNMB3 KCNN3 KCTD13 KCTD17 KCTD20 KCTD5 KDELR2 KDELR3 KDM6A KDSR KHDC4 KHDRBS1 KIAA0319 KIAA0753 KIDINS220 KIF11 KIF15 KIF18A KIF1B KIF21B KIF22 KIF23 KIF2C KIF5C KIFC1 KIFC3 KIRREL1 KIT KITLG KLC1 KLF3 KLF6 KLF8 KLF9 KLHDC2 KLHDC4 KLHL21 KLHL23 KLHL26 KLHL9 KLKB1 KLRB1 KLRD1 KLRG1 KPNA3 KRT10 KRT5 KRT9 KTN1 KYNU L2HGDH LAGE3 LAIR1 LAMA5 LAMB1 LAMB3 LARP1 LARP4 LASP1 LCN2 LDLRAD4 LFNG LGALS3BP LGI1 LGMN LHX2 LIF LIG1 LIG4 LILRA3 LIMK2 LIN37 LIN7C LIPA LIPG LMAN2 LMO2 LMTK2 LNPEP LONP1 LPAR2 LPAR6 LRIG2 LRP10 LRP8 LRRC2 LRRC49 LRRC59 LRRK1 LRRN2 LSM2 LSM3 LSM4 LSM5 LSM6 LTB LTBP3 LTBP4 LTBR LTF LYPLA2 LYVE1 LYZ LZTR1 M6PR MACIR MACO1 MADCAM1 MAEA MAFF MAFG MAK16 MALT1 MAML1 MAMLD1 MAN1A2 MAN1B1 MAN2A2 MANEA MAOB MAP1B MAP1LC3B MAP2 MAP2K3 MAP2K5 MAP3K4 MAP3K7 MAP4K2 MAP4K4 MAP6D1 MAP7D3 MAPK1 MAPK11 MAPK14 MAPKAPK2 MAPKAPK5 MARCKSL1 MARK1 MAST1 MAST2 MAST4 MAU2 MAX MBP MBTPS1 MCC MCMBP MCOLN1 MCTP2 MCTS1 MCUR1 MDH1 ME1 ME2 MED1 MED12 MED14 MED17 MED21 MED23 MED25 MEF2C MELK MEPCE METTL2B METTL9 MFAP3L MFF MGAT3 MGAT4B MGRN1 MGST3 MICA MICALL1 MID2 MIEF1 MINDY1 MINDY3 MKI67 MLC1 MLEC MLF1 MLLT11 MLLT3 MLYCD MMP1 MMP15 MMP17 MMP28 MMP3 MMUT MNAT1 MNT MOB1A MOB3B MOCS1 MPDZ MPHOSPH6 MPRIP MPZL1 MREG MRFAP1L1 MRM1 MRM2 MRPL17 MRPL28 MRPL3 MRPL46 MRPL49 MRPS14 MRPS16 MRPS2 MRPS30 MRPS7 MRTO4 MSH6 MSMO1 MTCH2 MTDH MTF2 MTFR1 MTHFD1 MTHFD2 MTHFD2L MTMR3 MTSS2 MTX2 MUC1 MUTYH MVD MVP MX1 MYBL1 MYC MYCBP2 MYCL MYF5 MYG1 MYL5 MYLK MYO10 MYO1C MYO6 MYOZ3 N4BP1 N4BP3 NAA35 NAAA NAALAD2 NAB2 NACC2 NADSYN1 NALF2 NANS NAP1L1 NAV3 NAXD NBN NBR1 NCAPG2 NCAPH NCBP1 NCF2 NCOA2 NCOA3 NDEL1 NDUFAF3 NDUFAF4 NDUFB1 NDUFB11 NDUFB3 NDUFV1 NDUFV2 NEB NECAB2 NECTIN2 NEK1 NEK11 NEK3 NELFE NENF NEO1 NEU3 NEURL1 NEUROD2 NFATC2IP NFATC3 NFATC4 NFE2L2 NFIB NFIL3 NFKB2 NFKBIB NFKBIE NFKBIL1 NFYA NGDN NHP2 NID1 NIF3L1 NIPA2 NIPAL2 NIPAL3 NIPBL NIPSNAP3B NIT1 NKRF NME7 NMRK1 NOLC1 NOP10 NOP16 NOS3 NOSIP NOTCH1 NOTCH4 NOX4 NPC1 NPDC1 NPHP4 NPIPA1 NPM3 NPRL2 NPY NR1H2 NR2C2 NR2F2 NR3C1 NR3C2 NRBF2 NRBP1 NRG1 NRG2 NRGN NRXN2 NSL1 NT5C NUBPL NUCB2 NUCKS1 NUDCD3 NUDT9 NUFIP1 NUP37 NUP42 NUP54 NUP62 NUP98 OBI1 OBSL1 ODF2 OGA OGFR OLA1 OLFM1 OMD OMG OPLAH OPRL1 OPTN OR10H3 ORAI3 OSBP2 OSBPL2 OSER1 OSGIN1 OSTF1 OSTM1 OXSM P2RX4 P2RY10 P3H3 P4HA2 P4HTM PACSIN3 PADI2 PAICS PAK1 PALMD PANK3 PARD6A PARG PARP2 PARP4 PARP6 PARP8 PATZ1 PAXBP1 PBX2 PBXIP1 PCBD1 PCBP1 PCBP4 PCDH1 PCDH12 PCDH7 PCDHGC3 PCNX1 PCOLCE PCSK6 PCYOX1L PDCD5 PDCD6IP PDE1B PDE4A PDE5A PDE8A PDE8B PDHB PDIA4 PDPR PEBP1 PECR PEG3 PELO PER3 PERP PEX11A PEX14 PEX26 PEX3 PFKL PGAP1 PGLS PGM1 PGM3 PHACTR1 PHB1 PHC1 PHC3 PHKG2 PHYHIP PI3 PI4K2A PIAS3 PIAS4 PIDD1 PIGA PIGB PIGP PIK3C2A PIK3CA PIK3IP1 PIK3R3 PIK3R5 PIP4K2B PITRM1 PKD2 PKIG PKN2 PLA2G3 PLA2G7 PLAC8 PLAG1 PLBD1 PLCB3 PLCB4 PLCD1 PLD1 PLEC PLEKHA6 PLEKHM2 PLEKHO1 PLIN1 PLK2 PLK3 PLP1 PLP2 PLPBP PLPPR1 PLPPR4 PLS1 PLSCR3 PLXNA1 PLXNA2 PMAIP1 PMEPA1 PMF1 PML PMS1 PNKP PNOC PNPLA6 PNPO PNRC1 POF1B POLA2 POLD4 POLDIP2 POLE2 POLG2 POLR2A POLR2D POLR2G POLR3C POLR3D POP1 POP4 POP5 POPDC3 POU6F1 PPARD PPIA PPIC PPIE PPM1H PPOX PPP1CA PPP1CC PPP1R13B PPP1R14B PPP1R15A PPP1R37 PPP2R1B PPP2R5B PPP4C PRAMEF10 PRDM1 PRELID3A PRIM2 PRKCQ PRKDC PRKRIP1 PRKX PRMT1 PRMT2 PROS1 PRPF18 PRPH2 PRR15L PRRC2C PRSS16 PRSS23 PSAT1 PSMA1 PSMA6 PSMB4 PSMB5 PSMB8 PSMC6 PSMD12 PSMD5 PSME1 PSME3 PSME3IP1 PSMG1 PTBP1 PTDSS1 PTGES PTGES2 PTGES3 PTGS2 PTK2B PTP4A2 PTPN14 PTPN7 PTPN9 PTPRC PTPRH PTPRN PTPRT PUS7 PVR PWP2 PXMP2 QDPR QPRT QSER1 QTRT1 R3HCC1L RAB11FIP2 RAB17 RAB21 RAB23 RAB2A RAB33B RAB36 RAB4A RAB5A RAB5C RAB5IF RABIF RAD51D RAD52 RAD54B RADX RAE1 RAI2 RALGPS1 RAP1GAP2 RAP2B RAPSN RARRES1 RARRES2 RASA1 RASA2 RASAL1 RASGRP2 RASL12 RBBP7 RBCK1 RBKS RBM14 RBM28 RBM41 RBM42 RBM48 RBM6 RBM8A RBPMS RC3H2 RCBTB2 RCHY1 RCOR1 RDX REC8 RECK REEP4 RELB RENBP REPIN1 RER1 RETREG2 RETREG3 RFC5 RFXAP RGS17 RGS3 RHBDF1 RHBDF2 RHCE RHEB RHOA RHOBTB2 RHOC RHOG RIBC2 RIC8A RIGI RIMS1 RIMS2 RIMS3 RING1 RIPK1 RIPK2 RIT1 RLF RMDN1 RMDN3 RNASEH1 RNASEH2A RNASEL RNF11 RNF111 RNF13 RNF19A RNF24 RNF31 RNF44 RNF6 RNH1 RNMT RNPEP ROCK2 ROM1 ROR1 RPA1 RPA2 RPA3 RPE RPH3AL RPIA RPL12 RPL14 RPL15 RPL26L1 RPL31 RPL35A RPL36 RPL36AL RPL39L RPL4 RPL6 RPLP1 RPP14 RPP30 RPP38 RPP40 RPRD2 RPRM RPS27L RPS3 RPS3A RPS6KA2 RPS6KA6 RPS8 RRAD RRAGB RRAGC RRAGD RRP12 RRP1B RRP7A RRP8 RRS1 RSAD2 RSL24D1 RSRC2 RTL8C RUFY1 RUFY3 RUNX1T1 RUVBL2 RWDD2A RWDD2B RXRA RXYLT1 RYR2 S100A11 SAC3D1 SACK1E SACM1L SACS SAE1 SAFB SAMD4B SAP30 SARAF SARDH SATB1 SC5D SCAF11 SCAMP2 SCAMP5 SCARB1 SCARF1 SCCPDH SCML1 SCN2B SCN8A SCNN1B SCRN3 SCYL2 SDC3 SDF2 SDF4 SDHB SEC11A SEC13 SEC16A SEC24D SEC61A1 SECTM1 SEL1L SELL SELP SEMA4C SEMA4F SERINC1 SERINC3 SERP1 SERPINA1 SERPINB1 SERPINB5 SERPINB6 SERPINB8 SERPING1 SERTAD2 SESN1 SETD3 SF3A1 SF3B3 SFPQ SFXN1 SGCB SGCE SGF29 SH3BGRL SH3BP5 SH3GL2 SH3GLB2 SHC1 SHCBP1 SHLD2 SHMT2 SHQ1 SIAH2 SIDT1 SIDT2 SIGLEC8 SIGLEC9 SIGMAR1 SIPA1L3 SIRPA SIRT4 SIRT6 SIX2 SKIC2 SKIC3 SLC10A3 SLC12A5 SLC16A2 SLC16A6 SLC17A5 SLC19A2 SLC1A3 SLC20A2 SLC24A2 SLC25A1 SLC25A11 SLC25A13 SLC25A15 SLC25A16 SLC25A20 SLC25A28 SLC25A3 SLC25A32 SLC25A46 SLC26A2 SLC27A2 SLC27A6 SLC29A3 SLC2A4RG SLC2A6 SLC33A1 SLC34A2 SLC35A2 SLC35B1 SLC35E2B SLC37A1 SLC37A4 SLC38A10 SLC38A6 SLC38A7 SLC3A2 SLC44A1 SLC46A3 SLC49A3 SLC4A1AP SLC4A3 SLC5A1 SLC6A12 SLC7A7 SLC8A2 SLC9A2 SLC9A7 SLC9D1 SLCO4A1 SLIRP SLTM SMAD2 SMAD3 SMAD7 SMARCC1 SMARCD2 SMARCE1 SMC4 SMG7 SMIM7 SMNDC1 SMPD1 SMPDL3A SMUG1 SNAP29 SNAPC4 SNCA SNCB SNRNP25 SNRPF SNRPG SNTB1 SNX11 SNX17 SNX27 SNX4 SOAT1 SOCS2 SORCS3 SORD SORL1 SOX18 SOX3 SP110 SPAG1 SPAG4 SPAG5 SPAG7 SPARCL1 SPAST SPATA20 SPDL1 SPEG SPG11 SPG21 SPOP SPRING1 SPSB1 SPSB3 SPTAN1 SPTBN1 SPTBN4 SPTLC2 SQLE SQOR SREK1IP1 SRF SRGN SRM SRP14 SRP54 SRP72 SRPK3 SRPRB SRSF1 SRSF6 SRSF7 SSBP1 SSBP2 SSBP3 SSR1 SSX7 ST3GAL1 ST3GAL2 ST3GAL5 ST7 ST8SIA4 STAG1 STAMBP STAP2 STAR STARD8 STAT2 STEAP1 STEEP1 STIMATE STK10 STK16 STK3 STK4 STMN1 STN1 STRN3 STS STX4 STXBP1 STYK1 SUB1 SUGP1 SULF1 SULT1A2 SUPT7L SUSD4 SUSD5 SUV39H1 SUZ12 SV2A SWAP70 SYK SYN1 SYNCRIP SYNE2 SYNE3 SYNGR1 SYNJ1 SYNJ2BP SYNPO SYT5 SZT2 TACC3 TAF13 TAF1A TAF4B TAF5L TAF6L TANC2 TANK TAPBP TASOR2 TATDN2 TBC1D1 TBC1D10B TBC1D16 TBC1D17 TBC1D2B TBC1D4 TBC1D8B TBCB TBCC TBX2 TBX5 TBX6 TCAF1 TCEA2 TCERG1 TCF7L2 TCN1 TCP11L1 TDG TDP1 TEF TEKT2 TENT4A TEP1 TERF1 TERF2IP TERT TESK2 TET3 TEX264 TF TFAM TFB2M TFDP1 TFEC TFIP11 TGFA TGFB3 TGOLN2 TGS1 THBS2 THRA TIA1 TICAM1 TIMM10 TIMM50 TIMP2 TIMP4 TIPIN TJAP1 TK1 TLE1 TLN2 TLR3 TLR4 TLR5 TM2D1 TM6SF1 TM7SF2 TMA16 TMBIM6 TMC6 TMCC2 TMCO1 TMED1 TMED2 TMEFF1 TMEM106C TMEM109 TMEM11 TMEM135 TMEM164 TMEM177 TMEM183A TMEM184B TMEM214 TMEM242 TMEM248 TMEM259 TMEM40 TMEM50A TMEM50B TMEM59 TMEM94 TMPO TMUB2 TNC TNFAIP3 TNFRSF10B TNFRSF10D TNFRSF12A TNFSF15 TNFSF8 TNMD TNPO1 TNS1 TNS2 TOP3B TOPBP1 TOR3A TPM4 TPSB2 TPX2 TRA2A TRAK2 TRANK1 TRAPPC10 TRAPPC14 TRAPPC6A TRIAP1 TRIB1 TRIM22 TRIM29 TRIM37 TRIM45 TRIP10 TRIP13 TRMO TRMT11 TRMT2B TRPC1 TSC22D3 TSC22D4 TSEN2 TSG101 TSKS TSKU TSLIG3A TSPAN3 TSPAN5 TSPAN6 TSPAN8 TSPOAP1 TSPYL1 TSPYL5 TTF2 TTLL1 TTLL12 TTLL7 TTPAL TUBA8 TUBB TUBG1 TUBGCP2 TUSC2 TUSC3 TXLNA TXLNG TXN2 TXNDC15 TXNDC9 TYROBP U2SURP UAP1 UAP1L1 UBA3 UBA7 UBAP1 UBE2D4 UBE2G1 UBE2H UBE2S UBE3B UBQLN2 UBR2 UBR4 UCHL1 UCN UFM1 UGCG UGP2 ULK1 UNC119 UNC5B UNC93B1 UNG UPB1 UPK1A UPP1 UQCRC1 URM1 USP1 USP16 USP33 USP6NL USP7 USP9X UTP25 UTP6 VAMP1 VANGL1 VAPB VASH1 VAT1 VAV3 VCPIP1 VPS11 VPS13C VPS28 VPS41 VPS53 VPS72 VPS8 VRK1 VSIG4 VWF WAPL WASF3 WASHC4 WASHC5 WDR1 WDR11 WDR12 WDR19 WDR26 WDR3 WDR43 WDR44 WDR45 WDR46 WDR47 WDR6 WDR7 WDR70 WDR73 WDR76 WDR77 WDR82 WEE1 WFS1 WIF1 WNT5A WRAP53 WRN WSB2 WTAP WWC1 WWOX XAF1 XCL1 XPC XPNPEP1 XPO4 XPO7 XRCC5 XYLT2 YEATS4 YIPF1 YIPF3 YIPF5 YPEL5 YRDC YTHDC1 YTHDF1 YTHDF2 YTHDF3 YWHAZ ZBED2 ZBTB1 ZBTB11 ZBTB16 ZBTB22 ZBTB25 ZBTB35 ZBTB43 ZBTB44 ZBTB7A ZC2HC1A ZC2HC1C ZCCHC24 ZCCHC4 ZCCHC8 ZCWPW1 ZER1 ZFHX2 ZFP2 ZFP37 ZHX2 ZKSCAN1 ZKSCAN4 ZKSCAN5 ZMAT3 ZMPSTE24 ZMYM1 ZMYM5 ZNF106 ZNF14 ZNF142 ZNF154 ZNF180 ZNF200 ZNF202 ZNF222 ZNF224 ZNF225 ZNF234 ZNF235 ZNF236 ZNF250 ZNF268 ZNF273 ZNF274 ZNF292 ZNF304 ZNF318 ZNF334 ZNF34 ZNF343 ZNF394 ZNF395 ZNF415 ZNF419 ZNF430 ZNF446 ZNF451 ZNF510 ZNF518A ZNF532 ZNF536 ZNF557 ZNF589 ZNF593 ZNF609 ZNF623 ZNF654 ZNF696 ZNF710 ZNF770 ZSWIM1 ZSWIM8 ZWILCH ZXDC ZYX
